Paper: PMC9903693
Source: Rummagene, which extracts columns of genes from supplementary tables. Genes are given as human symbols even where the study used another organism, and not in the table's order.

Column: mmc2.xlsx-Supplementary_Table_1-Unnamed_1
Caption: 177 gene-disease pairs that were prioritized by at least 4 of the 5 tools (**Table S1**)  Table S1. Genes nominated by the omnibus gene prioritization, related to Figure 2
Genes (174): ABCA1, ABCG2, ACVR2A, ADAM19, ADAMTS13, AFAP1, ALDH2, ANGPT1, APOA5, APOC1, APOE, APOH, ARHGEF12, ARID1A, BACH2, BAG3, BCL2, BCL2L11, BCL6, CAMK4, CARD11, CAV1, CAV2, CBL, CD226, CD247, CD28, CD4, CD70, CD83, CDKN1A, CDKN2A, CDKN2B, CHRNB4, CIITA, CISH, CLEC16A, CSF2, CTNND1, CYP19A1, DEF6, EFNA1, EP300, ERBB2, ETS1, F10, F11, F2, F5, FADS2, FAM53B, FCER1A, FCER1G, FGA, FGB, FGG, FNDC3B, GAS7, GATA3, GLB1, GPR18, GPR183, GRB2, H2BC1, HIC1, HMGA2, HNF4A, HSD3B7, HSP90AA1, ICAM1, IGF1R, IKZF1, IKZF3, IKZF4, IL13, IL18R1, IL18RAP, IL1R1, IL2, IL21, IL21R, IL2RA, IL2RB, IL4, IL4R, IL6, IL6R, IL7R, INSR, IRAK2, IRF1, IRF5, IRF8, ITGB5, JAK2, JAZF1, KAT5, KLKB1, LMX1B, LOXL1, LPP, LRP2, LTA, MAP3K11, MED1, MYB, MYH7B, MYL2, NCOA1, NCOR1, NCOR2, NCR3, NDFIP1, NECTIN2, NFE2, NR1H3, NRBP1, PDCD1, PDCD1LG2, PITPNM2, PKD2, PLAU, PLCG2, PRKCQ, PROC, PROCR, PROS1, PTPRC, PVR, RAPGEF6, RARA, RELA, RHOA, RORA, RORC, RUNX1, RUNX3, SDCCAG8, SEC24C, SELE, SELP, SH2B3, SLC16A9, SLC17A3, SLC22A11, SLC22A12, SLC22A4, SLC22A6, SLC2A9, SMAD3, SMAD4, SOCS1, SPI1, SPP1, SREBF2, STAT3, STAT5A, STAT5B, STAT6, TBL1XR1, TBX21, TERT, TGFBR1, THEMIS, TLR1, TLR10, TNFRSF18, TNFRSF25, TNFRSF4, TNFRSF9, TNFSF4, TRAF1, TTC28, VWF

Column: mmc4.xlsx-Supplementary_Table_3-Supplementary_Table_3_Endophenotype_mendelian_randomization_and_colocalization_analysis_Related_to_Figure_3
Caption: protein-disease pairs, including 24 pairs with drug-target proteins, showed significant causality (FDR < 0.05; **Table S3**)  Table S3. Endophenotype Mendelian randomization and colocalization analysis, related to Figure 3
Genes (48): ADAM19, ADAMTS13, APOA5, APOB, ATP1B2, B2M, C1QTNF5, CCL17, CCL22, CCL28, CHIT1, COLGALT1, CTSA, CTSB, CXCL16, DPT, ENPP5, EPYC, F11, FCGR3B, FST, GP1BA, HBEGF, HIBCH, IGFBP1, IGLL1, IL1R1, IL7R, KLKB1, LPA, MANBA, MANF, MAP2K2, MASP1, NAALAD2, NPNT, PDGFB, PLAU, PLXNC1, PMEL, POGLUT3, PROC, RETN, SAA1, SHBG, SULF2, VSIR, XPNPEP2

Column: mmc5.xlsx-Supplementary_Table_4-Unnamed_1
Caption: of the causal signs of the MR effect sizes for six drug-target protein-disease pairs (**Table S4**)  Table S4. Drug candidates for drug-target proteins with MR and colocalization evidence, related to Figure 3
Genes (15): APOB, CTSA, CTSB, F11, FCGR3B, GP1BA, HBEGF, KLKB1, LPA, MAP2K2, PDGFB, PLAU, PMEL, PROC, XPNPEP2

Column: mmc9.xlsx-Supplementary_Table_8-Unnamed_1
Caption: drug-target genes were prioritized by both the omnibus gene prioritization and the endophenotype MR (**Table S8**)  Table S8. Disease-gene pairs prioritized by multiple approaches, related to Table 1
Genes (9): ADAM19, ADAMTS13, APOA5, F11, HSP90AA1, IL1R1, IL7R, PLAU, PROC
